Gene lists read by software from the paper's tables and supplementary files (Rummagene). Names were converted to human gene symbols, whatever the organism studied; row order is not kept.

Genes (7): KLF4, NANOG, SOX2, MDM2, PPARG, MYC, KDM4C
Column: ijc0136-E569-sd1.pdf-0-Unnamed_0
Caption: depth had no prognostic significance for OS (Supporting Information Table 2 and Supporting Information **Fig. 1**)  Supplementary Information

Paper: PMC4477912
